Paper: PMC9247670
Source: Rummagene, which extracts columns of genes from supplementary tables. Genes are given as human symbols even where the study used another organism, and not in the table's order.

Column: ol-24-02-13390.nxml--Symbol
Caption: five TSCC and Ctrl tissues. These circRNAs were screened based on the log2FC value (**Table II**)  Top 10 DEcircRNAs, including top five downregulated DEcircRNAs and top five upregulated DEcircRNAsTCF7L2ATP13A1RBCK1GSK3BIFNGR2UXS1UBE2D2CNOT7CANXSTAU2
Genes (10): CNOT7, GSK3B, RBCK1, CANX, UBE2D2, IFNGR2, UXS1, TCF7L2, STAU2, ATP13A1
